Paper: PMC7806379
Source: Rummagene, which extracts columns of genes from supplementary tables. Genes are given as human symbols even where the study used another organism, and not in the table's order.

Column: 8850990.f1.docx-0-Supplementary_table_1_Source_clone_and_dilution_of_used_antibodies
Caption: Supplementary Figure 1: impact of the expression of glutamine metabolism-related and amino acid transporter proteins on patient prognosis in adrenal gland neoplasm. In Kaplan-Meier analysis, patients with ACC had shorter DFS and OS compared to ACA (all p < 0.001). Supplementary Table 1: source, clone, and dilution of used antibodies. Supplementary Table 2: basal characteristics of adrenal cortical neoplasm. Supplementary Table 3: basal characteristics of pheochromocytoma  Click here for additional data file
Genes (6): BNIP3 GLS SDHB SLC1A5 SLC7A11 SLC7A5

Column: DM2021-8850990.nxml--Parameters
Caption: (p = 0.014), and SLC7A11 (p = 0.001) compared to those with SDHB negativity (**Table 3**)  Expression of glutamine metabolism-related proteins and amino acid transporter proteins according to SDHB status in pheochromocytomaGLSNegativePositiveGDHSLC1A5SLC7A5SLC7A11BNIP3
Genes (5): BNIP3 GLS SLC1A5 SLC7A11 SLC7A5
